Source: Rummagene, which extracts columns of genes from supplementary tables. Genes are given as human symbols even where the study used another organism, and not in the table's order.

Genes (9): EVI2A, FYCO1, NUMA1, ADH4, ADH6, ADH5, MYT1L, MRPL48, CCR1
Column: fcell-08-624766.nxml--GENE
Caption: we identified a total of 26 SNP-Gene pairs that are significantly associated with gingivitis (**Table 2**)  Information table of SNP-Gene pairs selected by different tissueMYT1LFYCO1ADH6FAM86C1ALG1L9PRP11-293A21.1ZNF705EMRPL48ADH5CCR1ADH4CITF22-92A6.2NUMA1RP11-493L12.6EVI2A

Paper: PMC8134671
